Paper: PMC5634994
Source: Rummagene, which extracts columns of genes from supplementary tables. Genes are given as human symbols even where the study used another organism, and not in the table's order.

Column: 41467_2017_963_MOESM2_ESM.xlsx-Supplementary_Data_1-Supplementary_Data_1_All_somatic_alterations
Caption: gain further insights into the genetic alterations shaping lung tumorigenesis, we sampled four patients (RJLC**1**)  Supplementary Data 1
Genes (1981): AGL, CPA6, CNTN6, MAP3K5, WDR5, MTMR3, DYNC2H1, SLC5A1, ISM1, SMAD4, SLC35E2B, SAP130, GNAI2, SMARCAD1, KLHL23, TRANK1, BCS1L, CAPS2, STK17A, LEO1, BTNL9, MAP7D2, HS6ST2, USP46, TTLL5, TPMT, TTC7A, USO1, PPP2R2B, BRD10, RYR1, NUGGC, KLB, XPNPEP2, WDR44, DNAH3, HRH3, EVPLL, DNAAF1, CSPP1, ASTN1, CIMAP1A, NCOR1, PSMD1, HPS5, NSUN3, ELMOD2, LPAR1, SYCP1, CFH, HOXB5, RIPOR1, GAB4, SIDT1, AGPAT5, RNF138, MVK, PLEKHM3, PNLIPRP1, TJP3, DNAJC13, SYTL5, FANCM, RABGEF1, LDLRAD1, PGAP1, ARMC6, NXF3, ATP1B4, HNRNPM, ADPRH, MYO1B, FAM162B, USP36, CAMSAP2, PHF20L1, RSPH14, REG1A, ERICH6, SOS2, LGALS8, MYH1, TSC1, HERC2, MUC2, FBXO47, ITGA9, ALDH1A2, CALD1, HACD3, CNGB3, RPS6KB1, FBXO3, TANGO6, LSM14B, RFPL4A, SEC24B, CYP21A2, FKBP10, GALK2, SPTA1, TM2D1, LTF, DPP4, DRD5, AFF1, PCDHA1, COL9A3, TACR1, STXBP5L, CDK14, KPNA5, HSPH1, MPC2, KIF13B, STRN4, CR1, AXDND1, ARHGAP20, ADAP1, TVP23B, CFAP44, PBX1, CNTN4, PARD3, PALLD, CDC42EP5, SMOC1, SERHL2, KMT2A, GRIA3, ABCA10, CTNNA3, TTC21B, GSTT4, CC2D1A, FNBP1, MCM3AP, DDX60L, WWOX, PRMT9, EI24, SENP5, NUTM2B, MUC19, CCL5, DNA2, ERBB2, CCNP, WNT9B, CCDC102A, PRSS58, ADAMTS3, TVP23C-CDRT4, CD83, FHL2, SCUBE2, DNAJB11, SLC17A8, KLHL1, ZYG11B, CFAP58, POTED, PHACTR3, SRBD1, TEX14, VPS13A, SLC14A2, KRTAP3-3, DGKZ, HRH1, ZBTB7B, TPSD1, MANEA, SPTBN1, HDLBP, ANKDD1A, CEP112, MED13, HPGDS, CDC37L1, SAT1, UBE2S, DDX60, PKD1L1, NADSYN1, CFAP47, PARP8, FRAS1, SORL1, TMEM132E, NOX4, GOLGA1, DIP2A, CSTF3, DNAAF11, TBC1D3H, CYP27B1, PADI4, MALRD1, TET2, CEP162, TMC3, ICE1, PODN, HEPH, FERMT1, POC1B, SLC9B2, ABHD12B, ARHGEF38, SLC35D1, TBL1XR1, RPL28, NKTR, LIPJ, MSH2, SENP1, SCP2, SVOPL, CALM2, SCEL, BPTF, PIK3AP1, TCF20, ZNF595, GPRC5A, CCDC186, ZNF236, SLCO2A1, ZNF615, KLRG1, PPP2R2C, RDH13, FGD4, ADGRE2, HSF2, ROCK2, MED27, TCIRG1, COL12A1, IMPG1, CLPTM1, RELCH, PPP2R3B, THEM4, PDE3B, SFXN4, LRFN5, ATP5F1A, CORO1A, PTPN9, NME4, TACC1, C1QTNF1, NETO1, BBS7, AGAP6, NF1, IFI44L, RGL1, GRN, CREB3L2, ACOX1, MAP2, ZNF699, DNAAF9, ANK3, SCN5A, ZNF74, DNAH6, PLET1, PCK2, SLC22A6, MCTS1, ZNF41, PNPT1, NOTCH2, KSR2, NUDT4B, WDFY3, SMIM29, SPDYE5, CNIH1, KCNH3, SHLD2, ZNF345, ZMYND15, ASTN2, CCT8, RBM24, ARHGAP45, NUP210, PAQR5, TNS3, URI1, PCDHA2, PCLO, TPTE, DPP9, SERPINA5, KCNN4, REXO1, CCT3, COL27A1, SPACA6, ANO2, TAF4B, ZNF180, UBASH3A, NPIPB9, COQ2, XPO1, SUSD4, IL1RAPL2, MAST1, PDZD4, VWF, BCL11A, AKAP8L, ZNF789, SLC9B1, PUM3, PLXNA4, SUCLG2, RAB3GAP1, CELSR1, POTEE, PTPRS, CYP2D6, RPS6, WASHC2C, A3GALT2, CRISP2, DNAH9, RAB21, RPTN, UBL7, ABCA9, TLL1, DOCK4, MMS22L, TRPV4, RAB11FIP3, HOOK3, IMPACT, ECE2, PLEKHG3, ADGRB1, HERC4, FOXJ2, IRAK1BP1, PIGG, PCMTD1, SCGB2A1, MROH6, MYCBP2, CFAP46, DYSF, TRIM33, CASP2, DCHS2, ANGEL2, LARS2, MUC16, ZNF638, TMEM185A, BCAS1, GLB1L2, MS4A4A, PSD, VWDE, CREBBP, DDR1, SERPINB13, BTAF1, PTPRK, TNNT1, ADCY10, MAP3K2, GPR101, CKMT1B, SLC4A5, CRY2, AGPS, VCL, AP3D1, ARID1B, RHOBTB3, SLC18B1, FBXO41, MAGEH1, RAB11FIP5, MAP3K10, RNF20, FCRL4, ZBTB44, EPHB4, SERPINB10, RNASEH2B, ECE1, IGFN1, LRBA, PDE1C, FAM184B, ALPK1, PPP4R4, KRT82, HIBADH, NPIPB6, ZNF75D, RMP64, ERMARD, SPINT1, GOLGA8N, RAD17, RGS6, TLE4, C18orf63, MAGED1, HAUS4, GOLGA2, MCTP2, C1QTNF9, NUP107, ACE2, RIC1, PCNP, PPP1R12A, OR10G4, ENPP3, GDF15, CPVL, ZNF507, COL4A2, KYAT1, DRC1, MAP3K3, IQCH, NBEA, TNS2, KIAA0586, PPIL4, F7, ANKRD27, GAS2L3, TYR, MED6, ACSM4, NBR1, ELF2, PRDM9, DOCK3, UGT8, ANKRD17, NFXL1, PAGE2, MYO7B, COL16A1, DRAM1, KIFAP3, USP34, LAMB2, ACTR3, RPSA2, TTC13, CDKN3, KMT2E, CNTN1, OBSCN, CDKL5, SPEG, HIVEP2, AKAP13, AKR1D1, KDM6A, GALNT1, PAX1, HMGCLL1, COQ7, DENND5B, INTS4, GRAMD4, SETD3, VEGFC, ATPSCKMT, TNPO3, ATP7B, PCNX2, RTN4, ZNF407, SLC17A2, NSUN5, LRRC27, CASC3, PCSK5, FBXO15, ANKRD1, CSMD1, NEMF, SULT1C3, DGAT2, GATB, AMPH, GDPD1, LMX1A, MAGEC3, ACACA, BCR, TM6SF2, MRPL50, NUTM2D, KIF22, POTEC, CHD2, FKBP1A, CERKL, TBC1D22B, ESRP2, SCARA3, YEATS2, CPNE3, ZKSCAN8, BAGE5, ETFDH, DLK1, SRGAP2, CCDC14, SEPSECS, TRIM46, RORB, ATG4B, TNXB, THOC1, LGMN, RECQL4, GOLGA6A, PTK2B, KNG1, CEP63, SHOC1, MYH11, PNO1, TNIK, HSD17B14, OTC, GAGE2A, RSPH3, ABCA12, DOCK7, ISM2, MYO18B, POMT2, OIT3, WASF2, FERRY3, C3orf49, BRD9, GRIK1, ERI3, PRMT3, GTF3A, TNFSF13B, STT3A, ERAL1, SLC35F4, RELN, COPG1, GPAM, TBC1D3K, NBPF10, KLHL2, MS4A6A, MED23, AKAP11, EPHA6, STRN3, KIF26B, KPNA1, PREP, SFTPB, HPSE, C11orf42, CDC42SE2, NOL11, HCN3, HPX, COL3A1, UST, RASGRP1, SLC35A5, UBE3A, ZNF23, ARL15, NFATC3, TMEM120B, ATP1A1, IRX1, IPO11, IGFBPL1, NFASC, VARS2, IFT140, SPEF2, TXNRD3, SCN9A, CHM, SFMBT1, NOC2L, CCDC178, BNIP2, BAGE, ARHGEF33, CFAP65, SETD1A, PLEC, DHX15, PLS3, RICTOR, HTT, FTCDNL1, PCNX3, LRP6, IFT56, NCAPG, SUGCT, ZNF540, LPA, TENM1, SLC45A2, MAN1A1, RAB3GAP2, ZNF676, FRMD1, SENP2, FRA10AC1, PTEN, CKB, AP4E1, C3, GNG11, ACADL, GLYATL1, SHROOM2, CPLANE1, AASDH, ANKRD44, MSANTD4, CD6, GBA3, SLC34A2, B3GALNT2, PCBP3, THADA, PRMT2, ACTR5, TBL3, NASP, CTNNA2, ATXN2, CEMIP, SIDT2, CAMKK2, PHLPP1, ABCC3, DHX30, DNAJC19, DIAPH2, TPX2, DENND2B, RIPOR3, MCF2, LZTFL1, PLA2G4F, VIPR2, BCL9L, RHCG, TC2N, FAM169A, WDR72, C8orf44-SGK3, PCDH11X, MCM9, MKRN1, UBE2U, PROM1, RBM18, CLTCL1, SGSM2, GLB1L3, CELF5, DSCAM, PAXBP1, ARAF, ST3GAL1, USP9X, TANGO2, STAG2, PLXNC1, PHAX, CHST14, MUC4, PCDH15, KIAA2012, HEMK2, CCDC18, SESTD1, CUL2, FKBP8, RNF141, ABCC9, PKHD1L1, SEC23A, ATF7, PYGL, NACAD, LONRF3, ATP6V0A1, MYL12A, CLEC6A, PCSK7, PYROXD1, PAK6, ARFGEF1, CACNA1D, CYB5R4, GALNT10, SLC60A2, CLCA2, TRIOBP, DAXX, TGS1, PDE4D, NEGR1, MICU3, CELA3A, CEP170, RASGRP4, PTPRN2, PSMA8, MRRF, TENM3, WDR59, ZNRF2, MSANTD2, SDC4, ARPP21, LARP7, HTR4, NOSTRIN, SLC4A10, EP400, ACOT9, AKR1B1, MTMR2, F9, BLTP3B, CSMD2, MAP4K4, TAF5, AKAP9, VMP1, MFN1, TSGA10IP, ZRANB2, THSD7B, EPB41L1, VPS50, HNRNPCL3, LDHD, AGBL1, SIMC1, HMCN1, LHX9, TMEM26, ABCD3, CLEC9A, KAT6A, GTF2E2, ITGA1, CCSER1, LXN, PDE3A, LIPF, RLIG1, RAB38, ARB2A, NBPF20, NCF2, GFM1, TRPC7, OGN, CGB8, ZNF366, FKBP15, CHCHD3, E2F6, SPMIP7, CTPS2, HDAC9, ITGAX, VANGL1, HIPK3, COL19A1, KLHDC10, BRICD5, TRIM36, ATP6V1A, TRHDE, PKD1L3, NRARP, NCOA7, FBXW10, GYS2, P2RX1, BBS9, DCP2, B4GALT7, TBC1D7, SPATA17, MOB1B, GOLGA8M, NSUN6, EXOSC10, CADPS2, NEK7, SRSF10, MPP1, MUC6, FAM86B1, UBE2H, PARP4, PNN, CDC42BPG, SEC16B, ARHGAP12, PHTF2, SBNO2, SYK, SDHAF2, RALA, SLC20A1, DTX2, OSGIN1, CP, PARD3B, AMBN, ACOXL, TTLL10, PSG4, SERPINB11, CRPPA, AFAP1L1, TRDN, DENND3, LCMT1, STAT4, PRAMEF4, PIK3CA, ZNF718, BMP3, ZNF274, TBC1D3F, LAMA5, SMG1, TRIO, TEAD3, PIEZO2, DPP6, TOM1L1, EGFR, DGKB, SCNN1G, PWP1, NUDT12, TMEM144, OSBPL8, PKLR, TMEM106B, TCF7L2, RAI14, DICER1, BAZ2A, IP6K2, UBE2O, MYOF, LIN54, TYW1B, CCDC150, NUP205, DNAAF10, KIF16B, BAGE4, ELMO2, SLC27A6, MTOR, CLDN15, ROBO2, ZNF860, KIAA0319L, CUL4B, TMEFF2, LIPH, LILRB1, STARD4, SHTN1, PUS7L, TOX, STAB2, HNF1B, LRRC66, NEDD9, CHD7, NET1, RIOK2, PAM, ANKRD30A, MMP26, MECOM, EPM2AIP1, PRAMEF7, KRAS, TXNL4A, CMSS1, PLG, PAK2, CENPQ, CYP2A7, MUC21, NSMCE4A, GAB1, NAPSA, DCAF6, WASHC4, PLEKHA3, AFG2A, SMR3A, CCDC171, PBXIP1, SLC26A8, NR2C2, CDIN1, SEZ6L, EFCAB6, FPGS, FCGBP, PPFIBP2, SEC14L1, CNTN5, RAPH1, ZNF208, BPIFC, GRM1, TBC1D32, MLLT3, METAP2, ABI3BP, TAMALIN, SLC5A8, NAA15, DOCK9, BRAF, IFT54, SSX2IP, HEATR1, PDHB, SERPINA6, DSG1, FCHO2, MVP, DPP7, HYDIN, TP73, LGALS9B, SFTPA1, TBCK, CASK, PRPSAP1, CILK1, ATP2A3, MIOS, CIMAP1D, HCRTR2, ZGRF1, RAD54L, BCORL1, JADE1, SPDYE6, HHLA1, ALCAM, DOP1A, VPS13C, ANK2, CILP2, EIF2AK1, ERICH6B, C2CD4A, TP53, SLC7A2, AGO1, ASH2L, IQGAP2, PIK3CG, FYRD1, SGIP1, RAD51, LIAT1, ST7L, TMPRSS5, ARHGAP21, NEK8, PHYH, ZNF506, PAXIP1, NES, IGF1R, DCP1B, FHL5, KIF3B, PACRGL, NALCN, ZNF585A, NOL4L, HJURP, HTR2C, SMC3, AGFG1, LIMS1, CUL3, ZEB1, PRUNE2, PDPN, NSF, RAP1GAP, MAP2K6, ZC3H12C, ARID4B, SRP14, SPTBN4, BTN3A1, MTO1, VPS35L, PRAMEF11, ELAVL2, PLCE1, ATXN3, BIRC5, LRRC9, CAPN2, DNAH8, C4orf33, TTC34, ADAMTS10, HAVCR2, SEL1L, PTPN13, CPS1, RRP12, STMN2, STAT1, PDE4DIP, CEP131, HIPK2, HSD3B1, BLTP1, CAMKK1, NDST3, SYCP2, TRAPPC14, BMS1, SGPP2, SYTL2, FBXL20, MYH13, GRAMD1B, SCAMP1, VPS8, FNIP1, ERBB3, PCTP, LRP11, PRDM15, GALNT17, CNTNAP5, MCM8, DOCK11, TSPEAR, DAPK3, AQR, UBR5, CRELD2, CENPP, WDR47, BTBD10, COA8, GOLGA8J, GABRA4, CERS4, PDZK1IP1, SMPD4, TM9SF2, ETV1, ADCK2, UBAP2L, ARHGAP17, NLGN1, B3GLCT, DBNL, ZNF135, NUP85, GMPR, PPIAL4G, XRCC1, ATXN7, USP6, ABCB11, ADAR, SVIL, ADAMTS19, WRNIP1, CPSF3, GALNT5, CA4, SRSF11, TAL2, CNTNAP4, DHX9, FXYD2, TDRD3, PRKRA, MAGI2, POLR3A, FAM194C, PPP1CC, TAF2, FCGR2C, NOP14, ROBO4, GPKOW, POLB, ANKS1A, FAM177B, TSBP1, SAMD12, NRK, IL2RB, MACF1, TCEA1, VAV1, DDX4, PPFIA1, TSSK1B, FAR1, DEFB118, SIK3, CYBRD1, CATSPERD, GNPAT, NBPF15, PRSS36, CDK5, LMO7, CHL1, SEC24D, DCAF10, ALMS1, CYP7A1, CASP8, SMCO2, KCTD15, ESYT1, CDK5RAP1, CFTR, PGM3, SVEP1, CEP85L, OTUD4, C4A, SLC38A8, PIK3C2A, SLC12A6, DYTN, CELA2A, IGSF11, AAGAB, HENMT1, DMTF1, CBLC, ADAM2, NCOA4, ARHGEF10L, TPI1, GOSR1, EMC2, GMFB, RALGAPA2, FGD5, PGK2, VBP1, NNT, FAM135A, AKAP4, CPNE4, TMEM59, ATOSB, ZNF496, RECK, MBLAC2, PCDHGA5, PKHD1, PROM2, SEL1L3, NUDT4, DTWD2, LBH, TOP2A, ATG5, AVL9, TFPI, WRN, PSG5, LRRC1, ADD3, F8, KIFC1, KCNQ5, DACH2, PLCG1, CGB5, PRMT5, LPCAT2, ST8SIA1, GALNT2, SKA3, ACOT6, RBM6, ITGA4, TIAL1, PGM2, PREX1, SZT2, OSTF1, ABCE1, CSNK1G2, HMBS, ZMYND8, DLG3, ROCK1, PPP3CA, ALB, UMODL1, SCYL1, TBL1X, UNC13C, WNT8B, WDR64, TAF1B, NKAIN1, SMARCA5, SYT3, C4B_2, UPP2, MAP3K8, CPXCR1, MDN1, ZEB2, CTNNAL1, ALDH1A3, CFAP61, SLC39A6, CORIN, KDM7A, ASAH1, KDM3A, PLA2G4D, LILRB4, ANAPC16, RASA4B, TCF3, INPP5A, VPS13B, GOLGA8R, SNX7, BCKDK, CYP2J2, CEP85, RBBP6, SEMA3E, TNFRSF1B, ELAC2, ALG10, TESMIN, MBTD1, RNF19B, ZNF280D, STAC, IGSF8, INPP4A, CNTRL, ANK1, KRT74, RIMS1, MAP2K5, RFX3, UBE2D4, LRGUK, SOX6, LRRC36, BTRC, KIAA1671, HPS6, PTMA, UBR1, MSH4, GLRA1, MANBAL, PLEKHH2, SSC5D, MMS19, CYP51A1, SGO2, EPG5, HGD, HIBCH, PPP1R3C, TMEM245, ACSF3, CSN1S1, DNM1, TRMT44, NFE2L2, GOLM1, XPNPEP1, AKAP19, HSPA9, CYP11B2, PTPN1, VPS35, KRT84, HAP1, CYP2A6, KLRC2, ANOS1, TRIM47, FRRS1, UFL1, MMP1, TOP1, USP5, SLC25A13, IRAK1, PARP6, M1AP, EFCAB7, NAALADL2, ITGA7, NBPF1, SLC16A1, CCDC40, SLC38A1, POLA1, PLD4, PHF14, AFF2, TMEM131, PPP1R12C, NAV3, MPHOSPH9, RHOQ, NPEPPS, ST3GAL6, MOCS1, PPDPF, DDX52, VASH1, LCN6, SGMS1, CCN5, LAMC1, CDC40, MUC5B, SIRPB1, CDC5L, PLPPR5, CLTRN, SAMM50, PRPF40A, WAPL, SAE1, GLIS1, ZNF491, SUCLG1, FANK1, ACOT12, SMURF2, TTN, PCDHB11, TRAPPC1, NACC2, NEFL, TAX1BP1, PTPRC, CA10, MCHR2, ADAMTS1, GPR179, RHOB, BMP1, AK5, CCDC39, CANX, CTDSPL2, RNFT2, DPYD, ZNF829, SHC4, SLF2, ZFYVE9, TIE1, AUTS2, LNPEP, CEP128, TFF1, SUPT20H, WDHD1, HEXB, ATR, PDCD10, APP, WDR33, STAC2, COG5, CCDC197, GDPD4, ACTR3B, LRP2, ADAMTS9, CDAN1, TRAPPC9, TBC1D22A, SLC30A5, MAPK3, ITIH3, MET, RBBP5, ALG11, RIMS2, PRPF4, RASGRF2, COL24A1, PAPPA2, CFAP70, CCDC183, PHACTR1, EPHA5, DMD, CEACAM20, MAP3K13, EBI3, RNF170, LAMA2, SEC31A, PSMB2, SHISA5, SCN1A, FSTL1, DCT, SLC2A1, ERI2, PDPR, VAPB, SMAP1, CDC42BPA, KL, COX7C, RNF144A, SSH2, DST, CAPRIN1, RO60, ZBTB10, WNK2, HSD17B7, LTBP1, WDR27, CDK2, ITGAM, CSMD3, SMARCA2, ITGA3, MTMR8, KMT2C, USP24, N4BP2, SLC38A12, TNIP1, PCDH18, ZFAND1, STMN1, CDC16, DUSP19, CLTC, CTSE, ITPR1, TXNDC16, ECHS1, MIB1, CCDC149, PHKA2, GLRX2, GLI3, OR2L13, DSG3, E2F8, SIPA1L1, ACSL1, NLGN4X, ANKRD42, SERBP1, WDR6, TYW1, RPL22L1, CNKSR2, PITX1, TTC28, PSG1, HDGFL2, LY6G5C, IFNA10, NIPBL, PCM1, PML, ANO1, XKR3, HP1BP3, LACTB, NKAIN3, KRTAP9-2, PDE7B, TRAPPC8, AP3M2, PTCH1, DPY19L2, SCN7A, TTC3, SHANK2, SMPD3, CLCN5, TH, IL13RA2, PADI2, FN1, GPRC6A, CCDC9, MGRN1, SOX4, CCDC80, LARS1, GARNL3, HIF1AN, PPIL1, PAK3, SORCS2, CCNT2, ISL1, MON2, ARHGAP39, EPS15, RECQL, LAT2, DTHD1, SULT1B1, LRRC59, DLGAP2, SI, FRYL, AMIGO2, TACR2, ODR4, CATSPERB, MTFR1, VPS52, COL6A5, H1-8, CPLANE2, MED22, LAPTM4B, RNF112, PPP6R2, GTF2IRD2, MMRN1, TUT4, IL21R, ABCC4, SLC40A1, HPCAL1, CREM, TPSAB1, CELF2, ITCH, CDS2, MARK1, ATP13A3, ACAT2, C10orf90, MAGIX, AOPEP, MYO1H, SKOR2, ASB2, ITGA5, WNT16, RANBP17, SANBR, ELAVL4, PON2, NEK10, NBPF8, ADGRL3, KCNJ10, GIGYF2, COPB2, SRM, HSF1, ELN, ARSL, CUX1, ZNF121, FOXP2, POSTN, TUBA1C, RBM47, IFI6, RASA3, COP1, C5, XPC, GFPT1, KDM5B, MDFIC, ZNF551, ARHGAP29, YPEL2, DIXDC1, LRP1, SASH1, POTEH, PARP14, GABRB1, SMG5, MYLK, SBNO1, TMCO5A, ZNF823, MACROH2A1, ORMDL1, QSER1, ZC3H7B, GADD45B, EML3, COQ3, ANKMY2, ZNF354A, SHROOM1, SEMA6A, RALGAPA1, POLR2J3, SUPT7L, TTC17, PIKFYVE, TNRC6B, ADAMTSL1, MAP2K1, ZFHX4, THSD7A, COBLL1, CPNE1, MTUS2, EXT2, PFKP, UTP18, EEF1A1, CRMP1, RNF128, CRH, GSTCD, ATP8A2, RPS6KA6, FDXR, RBFOX1, CSTPP1, DHX29, RABEP1, MEFV, UBR2, PDGFRB, PIWIL1, NFATC4, PTPN21, ETFA, PPIL2, STAG1, ZBTB41, FAM120C, ELP1, SORBS1, NARS2, DEPDC1, RIF1, STX6, COQ4, GBF1, ITGB6, COMMD10, DSC2, NHLRC2, TFEB, SH3D19, SPPL2B, CFAP20, MYH9, PHF3, TMEM168, SLX9, CNOT1, KDM4A, DNAJC7, MCF2L2, MTMR14, FAM50A, AMBRA1, TMEM50B, PKD2L2, CD109, ZNF608, GOLGA6C, KCNQ2, CCZ1B, COL18A1, CWC27, P3H1, SFR1, ALPK2, EMCN, BANK1, PCDHB13, BUB1, RFX6, MRS2, CHD1L, PRR21, ATP7A, PLEKHA8, CLK1, MDGA2, DNAH10, PPP1R16B, ITIH1, TMEM14B, SDR9C7, FFAR2, CCL28, ANGPT1, EPHX1, ATP13A1, PCNT, DIP2B, DAPK1, KLF5, ITGB4, AGAP1, FTO, ADAM22, SYNE2, NME5, ADAMTS18, ABCC12, METTL3, RLIM, SIGLEC1, CCAR1, PAFAH1B1, ITPA, NOP58, TIMM23B, ST6GALNAC3, TGFBI, ABCB4, VIL1, HNRNPR, GRIP1, ACAD10, INTS3, HTATSF1, OSBPL10, ATAD2, TOM1, RNF17, C2CD3, CACNA1B, SMARCAL1, MAGOHB, CCDC136, BCLAF1, RBM19, ECHDC3, ARMC2, TBC1D26, NUP133, SHMT2, ARMCX2, COL11A1, NBPF9, RNF217, AGBL3, SAA2, BCKDHB, ASPM, PDC, ST18, PLCG2, TAOK3, SLC47A2, SGCB, GTF2IRD1, PLA2G4E, SHANK3, BAIAP2, HGF, TTLL4, ZNF521, ARG2, RRP1B, PTPRR, NHSL2, PAPOLG, USP53, JAG2, KATNAL2, TMC4, TXNDC11, ASZ1, METTL2B, LRRC61, BNC1, CABP1, CAGE1, RPS6KA5, CACNA2D1, DDB1, SCUBE1, SUCO, ACAP3, KIF4A, TXK, CCDC112, DLC1, ZFR, ZSWIM4, UTF1, CHRD, GCSAM, TBC1D14, CCDC74B, NAA11, DNAJB7, KCNU1, LRRC7, S1PR5, VPS4B, ANO6, SLC9C1, GOLGA6L22, ZNF556, COL9A1, EDN3, USH2A, GRK4, UAP1, DCAF15, SLC16A14, FBXL4, GOLGB1, EFHB, NSMCE2, EHBP1, CRTC2, SCART1, ZFAND2B, GOLGA6B, PAICS, ZFP62, CLEC18C, MFHAS1, PTBP2, EXD3, CACNB2, APH1A, COL22A1, PDE7A, PTCHD3, AIF1L, FUNDC2, ASPH, SYNRG, BCAR3, IL4R, KCNK12, DEFB121, ERCC6L2, SLC9A7, VWA3A, PLD1, DHRSX, PMP2, VWA5B1, MLF1, BTBD2, PPIL3, SEPTIN6, SNAPC4, CCNDBP1, CDKAL1, STK11, RYR2, ABCA1, DARS1, PRELID2, VAMP7, ILKAP, WDR90, TFPI2, KRT6C, PDCL2, PRB3, TRIM24, PAX9, CSNK1G3, MTRF1L, CA12, TMX3, ILF3, PJA2, LRIG2, PRPF39, PCNX1, INO80, ACSM3, CHD1, COL25A1, SLC9A8, CATSPERT, SLC30A6, CUL4A, MC2R, ACOT7, SLC26A2, VPS39, INPP5D, FBXL12, TSEN34, CD96, NEB, SLFN11, MEX3D, SLCO5A1, COL20A1, ENTREP2, CATSPERE, RTP5, DNAI4, DCLK3, CCNL1, STAM2, TTC38, VEZT, MCTP1, POTEB, MGA, TBC1D3L, CPM
